Paper: PMC13725528
Gene lists read by software from the paper's tables and supplementary files (Rummagene). Names were converted to human gene symbols, whatever the organism studied; row order is not kept.

Column: JEV2-15-e70385-s003.xlsx-Dif_expres_proteins-Differentially_expressed_proteins
Genes (125): COL1A1 CFH CD5L HPX TNC F5 ITGB1 C1QA FCN1 F13B MAPK8IP2 SSC5D ITIH1 OIT3 CP FCN3 KNG1 ITGA6 VCAN GSN PZP MBL2 RELN C1R ITGB3 DSP SELENOP LBP FN1 PON1 APOH COLEC11 CD9 F13A1 KLKB1 CHMP4B HPR VTN SELL THBS4 CCM2L SERPINA3 SERPING1 A2M SERPINC1 SERPINF2 HBB CD36 PROS1 HP ATP1A1 MASP1 FGA FCGBP CFB VWF C22orf31 SRGN ORM2 SAA4 CPN2 THBS1 PRG4 TF PCYOX1 SLC2A3 ANGPTL6 BCHE CTTN F11 HBA1 FGL1 NDUFAF5 MYL6 ABI3BP COL6A3 C9 C5 ACTB PIGR C4B C3 MMRN1 GP1BA AMBP CCDC191 DCD C4BPB F2 F8 C6 C1S AGT FGG HRG RAP1B CLU C4A ITIH2 SVEP1 ITIH4 ATRN COLEC10 C1QB SERPINA1 APCS C1QC LGALS3BP ITGA2B PF4 C4BPA GP1BB ADIPOQ FGB PRSS1 AHSG SERPIND1 FCN2 ITIH3 MYH9 MUC5B F11R GPLD1 TTR PLA2G7
